Paper: PMC7877913 (part 3 of 5)
Gene lists read by software from the paper's tables and supplementary files (Rummagene). Names were converted to human gene symbols, whatever the organism studied; row order is not kept.

Column: elife-59629-supp13.xlsx-SO-Zhou_list_112_genes
Genes (103): DTX2 OR8I2 SLC6A20 OR1F1 OR2A2 EP400 NLRP7 ACKR3 CHRNA7 WDR5 SLC22A12 SF3A2 PPP2R3B SLC45A1 CACNA1C TSHZ2 OR2A12 OR5AK2 SLC52A3 HOXD3 TBP HTR1A CHD5 SNX18 OR1G1 NEFH TERT OR8U1 PCDHA13 DNAH17 KCNK1 MAML2 RPS16 OR6C70 MUC5B MAML3 OR8B4 OR1M1 DAGLB SLC8A3 NUMBL SPRR3 PLXNA1 H1-2 PHF2 OR4K17 PLIN4 ZNF696 SP8 SPRR4 FMN2 SLC9A3 OR1C1 MRGPRX1 NPSR1 OR13F1 CAMK2B MUC21 KLF14 ZNF423 MLLT3 LCE1E ZNF83 SLC39A3 AP1B1 WDR18 TECTA ITGA11 DRD5 OR4X2 KIF26B ABCA2 OR2C3 FADS6 SALL1 OR8B12 IL2RA OR10H4 PSCA OR4C3 DSPP GAL3ST3 SSX7 OR2T2 MTNR1A PCDHA9 OR10Z1 KIF26A BCR ZNF676 OR10G7 KSR2 IDH3A KCNJ12 PRSS1 OR10H3 IRF2BPL OR5B2 PROKR2 MESP2 MUC6 OR6C2 PCDHGA3

Column: elife-59629-supp13.xlsx-SO-Kegel_list_broadly_1014_genes
Genes (935): NEDD1 RPL37 PHAX RBM17 DHX15 CDK11A HEATR1 DDX11 KRR1 URB1 HDAC3 MFAP1 TRAPPC5 ABCE1 MARS2 EIF5 SNRNP40 PMPCA ORC1 TFIP11 RPLP0 CCT2 EXOSC8 RPP40 HSPD1 RSL24D1 NIP7 MIS18BP1 GNL2 SNRPA1 POLR2C SNRPG RPLP1 CPSF4 PSMD4 RPL37A RBM8A PSMA4 CIAO1 DDX27 DDX42 YKT6 OSGEP THOC1 CHCHD4 TOP3A RAD51 RPP14 SAE1 CHD4 CCT6A CENPA LONP1 ROMO1 NRBP1 SNUPN VMA12 SMNDC1 RPS3A RBM25 CHEK1 AHCTF1 IMP3 BRIX1 PHB1 DHX33 ECD PUF60 EXOSC6 MRPL33 PAFAH1B1 USPL1 RPS28 DHX16 WDR82 EIF3E RFT1 TUT1 POLR2H TPT1 NMD3 POLR3H MRPS21 PPWD1 NSA2 UTP20 DDX23 NUP62 PDAP1 TRAPPC3 MRPL4 RAD21 RPS27 CDC20 NFS1 SEH1L ELP3 NUBP1 CDC6 EIF3A UBAP1 ISCU DYNC1H1 POLD3 PRELID1 CCT8 TBCC PSMC2 EXOSC10 DDX49 PRPF40A POLA2 PPP6C PNN RNPS1 SNRNP70 AQP7 RPS24 ALG2 DHX8 UBE2I SRSF1 MNAT1 SNRNP200 ZMAT2 EPRS1 ANAPC1 DDX18 NAA25 PABPN1 MDN1 ALG14 TOMM22 FCF1 UQCRH DDX51 RPS25 TRRAP ACTR8 MED4 SART3 NARS1 EP400 COPB2 RPL9 IARS2 DNAJC8 PSMA2 VARS1 CKAP5 POLR2D ANAPC4 PCF11 NOP58 PSMC6 VCP SNRPE EIF2S1 PPP1R2 SART1 COPS3 SBDS ABCF1 PCID2 CHMP2A BMS1 RPS8 MIS18A ELP5 PSMD1 TOMM20 SAP30BP DHPS WDR12 PSMB5 RACGAP1 RPAP1 RBM19 PSMG3 BANF1 UPF2 MAK16 ESF1 TTI1 TRAIP TBCB NUP107 MED11 NOL6 WBP11 EXOSC2 USP36 U2SURP MEPCE RPP21 DYNC1I2 PPA1 EWSR1 CEBPZ TRAPPC8 TSEN54 RPSA TARS1 PES1 FAU CHAF1A NUP214 RABGGTA WDR7 SNAPC3 PHB2 SETD1A OTOP1 MOCS3 SYMPK FEN1 DDX55 NSF YRDC BANP PPP1R7 MCM2 HSPA9 DDX20 PSMA3 PELP1 MED17 EXOSC7 TUBB TRAPPC1 TRNT1 EIF4B ZBTB11 NUDT21 BRF1 DDX54 CCNH CCT3 NUP98 NUP43 SCFD1 PCBP1 WDR18 PSMD11 SOD1 SEC61G DPH3 AURKA DYNLRB1 VMA22 BUB1B SF3B1 RPL24 RPL32 PRC1 PAF1 RPL15 CDC123 HAUS1 SYF2 FIP1L1 EIF4E TINF2 ARMC7 DHDDS SRP19 UBA2 TXNL4A FNTB UTP3 RPS14 EIF3I WDR75 EIF3M SDHD UBTF NFYC GINS3 PSMD14 MYC RPL8 GTF2E2 DMAP1 CLTC VHL CDCA8 HNRNPH1 EXOSC4 TAF1C SRSF2 RPAP3 CENPW ATP6V1F NUP205 INTS4 LSG1 RPL27 BUD31 RPS18 MRTO4 GPN1 PSMA7 MED22 UBA3 ALDOA RPS23 POLR3C CDC5L SNRPD3 PRIM1 MRPL27 RFC2 NEDD8 MPHOSPH10 NOC4L VPS13D RPS5 LRR1 RPL18A ATP6V1G1 LSM4 UTP15 CDC45 FARSA CTNNBL1 HAUS6 MRPL21 TARS2 RBBP5 MRPL53 NAPA HMGCS1 AHCY EIF6 PSMC3 SSRP1 GJA3 CIAPIN1 RPL5 COPS4 ARCN1 INTS5 TOMM40 LSM3 TRAPPC4 TCP1 NOB1 INTS9 GUK1 RPL38 LSM7 SRP72 NAA50 POLR2L GSPT1 PKM POP5 TUBGCP3 DAD1 COX7C IMP4 SNRPB NPAT YARS1 CDC27 USP8 PPIA PWP1 RPS15A GRPEL1 SSU72 THOC5 ACTR6 ZBTB35 TTC1 SEC61A1 DPAGT1 AURKB CDC23 METTL16 EXOSC3 RBBP4 UBE2M GOSR2 RUVBL1 TXN PSMD2 KIF23 EIF2B2 RAD51D PSMA5 RPS15 COPS5 RBM22 PFDN2 ATR PRMT1 GAPDH MCM5 MAD2L2 RPAP2 RRP15 NCAPD2 MED18 CSNK2B RPN2 GEMIN5 POLR1C COPS6 SRSF7 NOP14 MCM4 RRS1 TIMELESS HSPA5 NOP56 KPNB1 THOC3 DARS1 MTBP PDCD2 EIF3H LYRM4 TAF8 TUBGCP4 POLR2E CDT1 SYS1 PSMB4 CDCA5 WDR5 RRM1 RNPC3 RSL1D1 GTF2F2 PGS1 PELO PGAM1 CENPK CDC37 AQR POLR1E RPS13 CMPK1 SF1 NUP88 MMS22L SUPT6H CHCHD1 PLK1 DDX10 ILF3 PTPN23 RAE1 TAF6 STX18 DSN1 EIF1AD XAB2 CHAF1B PRPF6 SNF8 PREB ALG11 TBCA SF3A2 POLR2K WDHD1 EMC3 SNRNP35 UTP23 TERF2 POLR2G TUBGCP2 SBNO1 ANKLE2 CDIPT ESPL1 U2AF1 CRNKL1 RPS29 RPA2 KAT5 SRSF11 RCL1 VPS28 DCTN2 CYCS SRSF3 U2AF2 TOP2A CDC42 XPO5 AFG3L2 RPP30 SNW1 RPS6 UTP18 RRP12 EEF1A1 EXOSC5 ECT2 AFG2B CENPN SRBD1 GTF2A1 ATF4 VPS25 POLR2B SLC39A7 CHORDC1 PMPCB SMARCB1 SMG1 CLP1 NAE1 SUGP1 LETM1 SASS6 GINS1 EIF3G RPS2 POLD1 SMU1 NOP10 DDB1 ARL2 CWC22 POLR1A RPL18 PSMG4 RPS11 MCM6 TONSL DTYMK POLE SS18L2 UBE2L3 SNRNP27 ATP6V0B YJU2B FBL NUS1 PPP2R1A PPP1R8 TARDBP ZMAT5 PLK4 SRP68 DDOST MCM7 MVK PIK3C3 TRIAP1 SRP54 MAT2A CARS1 PSMA6 VMP1 RPL36 PLRG1 NDOR1 DNAJC9 RPL10A PDRG1 COPE SMG5 PSMD12 RRP7A KTI12 PRPF38A SF3B4 RAN NUP160 ANAPC2 SNRNP25 PSMC5 CINP ZNF830 NCAPG EIF2B1 URM1 POLR3F RPL23 ILF2 WDR77 HAUS3 SRP14 LUC7L3 NPLOC4 NUP93 AKIRIN2 HNRNPK RRN3 CCT4 XRCC5 CHERP PSMA1 MCM3AP CENPT MED6 BYSL CCNK PWP2 PSMB2 CPSF3 DNM2 SMC2 THOC7 RBM39 RPL27A UBL5 DDX24 BIRC5 USP5 RIOK1 RRM2 LSM6 RPL13 TSEN2 IK NRF1 SF3B2 GTF3A PSMB1 RIOK2 INTS3 ZNHIT2 NXF1 LARS1 RPLP2 RPA3 GPS1 PDCD11 DHX37 SMC3 EIF3D ATP1A1 RPL19 RPS19 YEATS4 DUT CENATAC INTS1 MRPL10 HAUS5 SUPT16H NVL OSTC NUP54 GTF2B SF3A1 RPTOR RFC5 MED26 GINS2 DIS3 PRPF38B RPS3 SLU7 NAA15 KANSL3 SUPV3L1 HNRNPM WEE1 HNRNPU IPO13 ATP6V1B2 RPL26 CDC73 SNIP1 GINS4 GBF1 SAP18 COG3 SMG6 SENP6 RPL7L1 EIF4A1 TTC27 RNMT PRPF3 ALG1 ZC3H8 NUP133 UBR4 WNK1 ERCC2 IPO9 CCT5 RPL34 PI4KA RPL6 TPR COPS8 ARIH1 PSMD13 FARSB IPO11 NUTF2 SF3A3 AFG2A IPO7 TIMM13 PRMT5 ANAPC11 VPS18 ACTR10 PAK1IP1 UPF1 POLR2I RBBP8 ANAPC5 NOC3L DDX47 TAF7 NUP85 CCDC86 TSR1 MMS19 NOL9 RPL12 KIF18A SNRPD1 NCBP2 SNAPC1 RPS16 GRWD1 PCNA CUL2 POLR1H WDR3 CHMP6 BUB3 ATP6V0C MASTL SPC24 GPN3 SRRM1 LSM2 GTF2E1 DCTN5 RPL31 CAPZB SEC13 CSTF1 PKMYT1 RPL4 SUPT5H GEMIN6 CHMP5 SNRPC NOP16 RPL7 SF3B3 POP1 WARS1 KAT8 JAZF1 RANGAP1 DBR1 VPS41 RFC3 IARS1 NCAPG2 SNAPC2 NOL10 RPS7 SNRPF SNRPD2 DCTN6 HARS1 CCNA2 LTV1 PRPF31 SON WDR55 ACTR2 EIF2B3 BRD4 SFPQ RPL3 NLE1 HNRNPL TBL3 METTL3 NCBP1 PHF5A CRCP ELAC2 RPL11 TPX2 XRCC6 PPP2CA PRPF8 WDR74 TLN1 POLR3E PSMD7 KRI1 PSMD6 NDC80 TSG101 CDC16 SFSWAP NFYB RPS27A SRFBP1 SPC25 AARS1 XPO1 CDC40 INCENP TTK DONSON MED30 SHQ1 RBM28 TBCD ERH NCAPD3 THAP1 DCTN3 RAD9A HYOU1 ETF1 CTDP1 TRMT112 PSMD3 PRPF19 EEF1G RBBP6 CPSF2 BRF2 PPP1R11 POLR3B RNGTT KIN ELL XRN2 PRPF4 RPA1 CCDC59 DNAJA3 COPA WDR43 CLNS1A PGD OIP5 UBE2N TIMM44 ATP6V1E1 ACTL6A HAUS4 DDX56 GTPBP4 SMC4 POLR1B GTF2A2 FBXO5 ORC6 PCBP2 CSE1L MED8 AIRIM EFTUD2 GNB1L CSTF3 DTL SACM1L PPP1R12A BCLAF1 PFDN6 SF3B5 EBNA1BP2 EIF2B4 GEMIN4 NUF2 EIF3F TIMM10 KIF11 ZNF207 NHP2 CPSF6 PSMB6 RABGGTB POLE2 CNOT3 EIF4A3 POLR2F PPP4C EIF3B HINFP NUDC CUL1 RPS12 PPIL4 TAF5 PPARGC1B SLC7A6OS POLD2 RCC1 MTOR ATP2A2 GNL3 RPL35 CDK7 EEF2 KARS1 ZC3H18 NAT10 INTS7 RPL7A GFER COPZ1 GGPS1 SPCS3 TOPBP1 GPN2 POLR1F METTL14 COPB1 RPS9 CTU2 DNAAF10 SNAPC5 STX5 NOP2 POLR3K CDC7 RPN1 YARS2 RPAIN ATP6V1A POLR3A

Column: elife-59629-supp13.xlsx-SO-Zapata_list_25_genes
Genes (23): RALBP1 CCN4 XKR6 DAGLB GRID2IP ZDHHC3 TECTA AP1B1 MCM2 TERT BCL2L12 GFRA3 GTSF1L KRI1 AP2S1 ZBTB7C TYK2 HLA-DOA NPSR1 CLDN9 TMEM214 CACNA1S DECR1

Column: elife-59629-supp13.xlsx-SO-Pyatnitskiy_list_91_genes
Genes (91): SMYD1 CAPN11 TMC7 LRFN1 HBB EDAR MRGPRX4 PCDHGA12 MRGPRX3 CADPS2 RSPO1 CXCR1 MIB2 CCR5 MYO18A STOX1 CAPN12 ERCC6 TGM5 CASP10 TMEM63B CYP2J2 SLC12A8 MYCT1 TNFRSF10A NMNAT3 ADGRF4 RHPN2 SLC9A3 UBIAD1 NNT ADAR STEAP3 NFATC2 ZNF195 DAPK2 EPB41L1 SEMA6C ZNF493 SEMA4F PDPR EPB41L4B LRG1 FGF5 GJB4 TMPRSS9 MC2R ENGASE ABCA3 CATSPER1 PLD2 PDIA4 BMP1 NECTIN4 LRRC15 INPP5B TBC1D9B TTC7A BCL2L12 VPS18 CDH11 CRISPLD2 SLC5A6 IPO13 NRP2 PM20D1 PCDHGC5 OR2C3 SLC26A7 GCNT3 UNC5B GJB5 STK11IP AKR1B1 PLXNA2 ADAMTS15 MYH9 SLC45A1 SH3BP4 SLC24A1 PCDHB13 SLC38A12 UNC45A XPO6 NVL THBS4 ZNFX1 PTK2B MLKL ITGB5 SLC27A5

Column: elife-59629-supp4.xlsx-CG_SO2SD_rSMN_0_5-CG_SO2SD_rSMN_0_5; elife-59629-supp3.xlsx-Supplementary_file_3-Gene_symbol
Caption: than 1.5-fold higher than expected taking into account mutational signature-derived substitution probabilities of tumors (**Supplementary file 4**)  Comparison of the list of genes in dataset CG2SD_rSMN > 0.5 with the list of genes in dataset CG_SO*2SD_rSMN > 1.50
Genes (370): SNX8 SLC1A7 CRHR2 DIRAS3 OR6C65 HSPA2 PROM2 HOXD12 FUT1 KRTAP27-1 OR4D1 OR1C1 DAGLB KCNG4 SLC47A1 GJA3 NEUROD6 LMX1B IL12RB1 TREML2 AP1B1 SLC22A14 ZBTB18 SLC16A12 WDR20 GPR152 CCDC116 SLC35F3 GSDMB EHD1 GPR26 CPN2 HID1 SLC26A6 OR2T34 HS3ST3A1 OR9A4 ZNF813 SLC5A2 NRROS OR10P1 OR52N5 NPIPB13 UPF3A EHD3 TMEM214 MAML2 FZD2 LRRC8A MOS ACTA1 SIX6 TBXA2R OR2B11 SLC45A1 SLC24A3 BPIFA1 DLL1 AQP7 GGN ADGRG3 ZNF92 HSD3B1 OPRL1 ZBTB26 CIAO3 OR4C3 NTNG2 TBR1 NCK2 SERPINA4 ITGA11 MESP2 ENTPD2 SLITRK1 MYADM DMRT3 DMRTB1 CHRM4 PNCK GDF6 IRGQ TBX10 FBXO7 NPIPB3 SERPINA5 OR1F1 SLC2A8 MTG2 CYP4F11 EHD4 CHST4 TRIM50 BPI SLC12A7 PRR5-ARHGAP8 NPEPPS CACNB1 ZNF135 OR11G2 HAPLN3 SLC19A3 VIPR1 GSDME SLC18A3 GRPR ABHD17A ZNRF4 NMUR2 OTX1 OR8B12 PCDHGA12 DHRS2 THBD HOXA11 TTLL8 OR5B2 CYP27A1 GFPT2 KCNN2 CES5A MSI1 WNT9B PCDHGA3 S1PR5 PGC IRF2BPL SLC20A2 HAPLN4 OR4D9 GAA PRR23C C5AR2 IRF3 KCNQ1 FASTK CRISPLD2 TSSK6 OR5AU1 FOXG1 SLCO4A1 OR1G1 PRR5 PPP2R3B MATR3 NDST1 PRKACG CLCN7 TBP TGIF2LX HCRTR1 CRMP1 LHFPL5 ADRA1B TAS2R38 CD93 FAAP100 LRRTM2 MSL2 OR5AK2 PCDHGA5 KCNK3 SARDH DRD2 PRF1 OR10R2 KCNJ11 GRM6 ZNF517 SLC22A11 OR2A2 CBX6 FAM181A BTN3A1 OR2Y1 CCNJL TACR1 PDE6B MLLT3 AGT BIN1 WDR18 SLC6A20 HOXB3 HNRNPR EXT1 ENG GP1BA SERPINA6 MAPK13 MTNR1A SLC16A3 CHRNG BDKRB1 OR2W3 NFIX TMEM130 GP5 KCNN4 FAM222B SLC45A4 ZNF503 KRT82 GJB4 ZNF71 HOXD10 GPR31 ALPL SLC6A18 LHFPL3 PCDHA11 NXN SPPL2C GABRD CACNG2 MRGPRX1 SLC34A2 PRSS38 OR6M1 RUNX2 FOXI1 CNKSR3 PNKP STC2 RBM4 FBXL18 KRT15 CNR1 TNK1 SLC41A1 FURIN MFAP3L EGR4 CDCP2 ACTL9 SLC2A1 CHRNB2 BCO1 PRL OR10G7 SLC7A10 SPATA20 ST3GAL1 CBLN4 S1PR3 AP1M1 MSN FOXD4 ANGPTL2 RTN4RL1 LRRC52 NFE2L1 KIF25 PUF60 RSPH14 LIN54 FOXP2 KCNC1 EME2 GPR108 PRLHR LCOR OR7C1 CALB2 ASMTL C5AR1 SLC9A3 AMIGO3 RGR OR5M10 IGSF21 PPP2R5D VSIG1 ANKS3 ZNF730 ZSCAN2 MMP14 PCDHGB1 LRRC14B PRAMEF2 SKOR2 PGGHG CETP CHST11 ZNF629 ZNF224 QSOX1 PLBD2 TFAP2D SOX1 ST8SIA5 FUS ARHGEF16 TRPV4 TRIB2 CHST12 BCL11A ANKRD33 RPS6KL1 ITPRIP GLT6D1 BTBD17 OR4X2 PSEN2 OR10H2 ABCG8 FCN2 HIC1 RPN2 OTX2 CX3CR1 PCDHGA9 OR10H1 UBC OR2T4 OR7C2 RNF26 EEF1D TBX19 OR2C1 PACSIN2 ARID5A ZNF319 YTHDF3 PRAM1 CRP ENPP7 SYT7 MRGPRD TAS2R60 TBC1D24 P2RY2 SLC46A2 ACKR3 GJA8 NGFR KRTAP5-4 TMEM266 OR2A5 FEM1A KCNK1 NLRC3 PTX4 TMEM79 PRKAR1B NOVA1 RHO PCDHA9 SEC14L4 OR2A12 NPTX2 BDKRB2 MROH5 OR10G8 SLC25A6 KRT85 TSC22D2 KLHDC8A TAS2R1 SPNS3 BARHL2 SSTR5 ATP2B3 DHCR7 HOXD3 KRI1 CYP4F2 SLC8A3 ACRBP CACNG5

Column: elife-59629-supp4.xlsx-CG_SO2SD_rSMN_0_5-CG_SO_2SD__rSMN_1_50
Genes (205): ZNF564 SERPINA5 GJA3 ZNF816 ZNF443 OPRL1 MAML2 SOX11 MTNR1A UBC SLC47A1 THBD ZNRF4 CACNG2 UPF3A CHRM4 ZNF880 FAF1 KCNN4 TBX19 PLBD2 OR4X2 TMEM130 NOVA1 ZNF83 OR4C3 FOXD4 SLC16A3 PRR5 HSPD1 HNRNPR PPP2R3B LHFPL3 TRIM50 EHD3 OR10H2 CDCP2 GP5 PRKACG ZNF682 MSL2 CNTNAP3B IRF2BPL GFPT2 OR5AK2 PCDHA9 BCL11A KRTAP5-4 AMIGO3 HOXD10 SLC45A4 FUS OR1G1 OR1C1 IL12RB1 ZNF135 OR8B12 YTHDF3 KRT85 HAPLN4 EGR4 NGFR CETP PNKP MSN KCNG4 NTNG2 NEUROD6 SLC6A18 MAPK13 OR4D1 LRRC8A NCBP1 HOXB3 ZNF517 PACSIN2 ZNF30 FZD2 GRM6 MRGPRX1 OR2A2 NCK2 TRPV4 FUT1 OTX1 CACNB1 KRTAP27-1 ITPRIP CHST4 GJB4 PCDHGA12 ADRA1B LIN54 TBXA2R ANKS3 RBM4 BTN3A1 OR10G8 PRF1 RUNX2 DHCR7 STC2 LHFPL5 NPTX2 MMP14 TBX10 CX3CR1 IRF3 MESP2 KCNJ11 MYADM GPR31 TRIB2 LMX1B ZNF730 MLLT3 NPEPPS ZNF71 OR1F1 ENTPD2 CRISPLD2 DSPP SLC2A8 MATR3 RPN2 GAA CBX6 VSIG1 ENG ZNF519 PRLHR DLL1 TGIF2LX CYP27A1 BARHL2 EEF1D SLC6A20 OR2A5 CALB2 ZNF681 HSPA2 KCNC1 CCDC116 OTX2 GTF3C3 ZNF33A NXN TBP SNX8 OR2T34 OR2A12 TRIM49B HOXD3 ZNF92 EPC2 DMRT3 TSC22D2 TBR1 HOXA11 RASSF6 FOXG1 TFAP2D CRP ZFP14 FOXP2 SYT7 RGR TMEM79 OR6C65 ZNF224 LCOR GRPR GSDMB TBC1D24 TSSK6 GJA8 ZSCAN2 PRAMEF2 MFAP3L PCDHGB1 TDRD12 SLCO4A1 SLC24A3 SIAH3 SOX1 SLC18A3 KCNN2 FOXI1 HS3ST3A1 SLC25A6 OR6M1 FBXO7 ZNF319 CCNJL KRT15 ZBTB26 ZSCAN21 EXT1 ZNF503 DAGLB CHST12 LRRTM2 ZNF813 ITGA11 ZNF629

Column: elife-59629-supp12.xlsx-CG_SOf_2SD-Gene_name_occurring_in_at_least_one_list
Caption: than 50 substitutions, correspond to short transcript fragments encoding less than 100 amino acids (**Supplementary file 12**)  Analyses of fS, fM, and fN parameters of transcripts of human protein coding genes that have at least 0 (N02SD), 50 (N502SD), 100 (N1002SD), or 500 (N5002SD) somatic substitutions in tumors and deviate from average values of fS, fM, and fN by more than 2SD (Sheet ‘CG_SOf_2SD’).Transcripts of OGs (oncogenes) and TSGs (tumor suppressor genes) of the cancer gene list of Vogelstein et al., 2013 are highlighted by brick red and light blue backgrounds, respectively. Transcripts of CGC (Cancer Gene Census) genes (SON, Sondka et al., 2018) that do not correspond to OGs or TSGs of the cancer gene list of Vogelstein et al., 2013 are highlighted by yellow background. Novel proto-oncogenes, TSGs and negatively selected tumor essential genes (TEGs) validated in the present work are shown in brown, dark blue, and green colors, respectively. Sheet ‘statistics’ contains a summary of the fS, fM, and fN parameters of datasets N0, N50, N100, N500, N02SD, N502SD, N1002SD, N5002SD and indicates the number of known and novel OGs, TSGs and TEGs that are present in the different datasets
Genes (2023): NIPAL3 MTOR S100A16 RGS19 FAM24B B4GALT6 TOMM7 FADS3 REEP2 ZNF853 PIK3CB HOXB3 TAS2R60 RNF34 HIBADH KMT2D TSPY1 CTCF C1orf146 ENG PPP2R2A HRK PRLHR XPO1 DEFB104A SLC71A2 TBX10 ID3 NLRP6 EIF2S3B SPATA17 RTL8C NTRK2 USP28 CLTC CETP FKBP1B ASXL2 SLC6A18 SMC1A MTRF1 SPC25 FSHB SPPL2C DUSP12 EED POGLUT1 ACKR3 IL12RB1 OR6B2 ARHGAP11A CWF19L1 DNAJC24 ZNF24 LIN54 RNF125 RORB KIF25 AZU1 SIX3 RBM4B NEUROD6 ASB7 ATP5MGL OR2B11 BAP1 TRIM64B MCRIP1 FCN2 RLIG1 NUCKS1 GH1 POU3F1 SMAD3 KRTAP19-5 RBM18 RIBC2 IRF2BPL CDC73 RB1 MYADM ITGA11 SPINK4 UQCC2 ATG5 ANKRD33 HNRNPK OR2C1 FOXP1 NRROS FABP7 SPRR2B DDA1 RSRC2 SMIM3 MCF2L RSL1D1 RSF1 FZD5 VENTX ITGBL1 BTF3 CALB2 ADRA1B UBTD1 OR2A2 ARHGEF40 KLHDC1 HLF SVOP ERBB4 BCL10 TAS2R7 NEMP1 HMX1 B4GALT1 FOXP2 SF3B5 KDM4E HNRNPD RMDN1 TRAPPC6B PLAC8L1 TSC1 GABRD LHFPL7 MSANTD2 METAP2 LUZP4 ASB16 CD82 SERPINA4 EXOC1 ARID2 FOXG1 C17orf58 CCR7 ZFTRAF1 VCF2 HCRTR1 ANKRD34C FAS NAA15 ADAMDEC1 BCO1 OR5AK2 SYT7 NRG4 TRIM73 AMIGO3 TAS2R41 STIP1 FRMPD4 TET2 CENPI ZMYND10 PRL FGFR3 INMT EP300 SPRR2F PNKP CX3CR1 ARF6 HOXC9 KCNJ5 CDKAL1 ING3 CT47A12 PEX14 RPLP0 ATG10 MRPS2 CARD18 FGFR1OP2 BTBD17 ZSCAN30 KRTAP5-10 ZC3H13 NPVF CDC42SE1 HOXD3 CDY1 TNRC6B MSL1 CCL24 MEN1 OLA1 RPRML UXT ZNF207 NUTM1 SEC11A GFER OLR1 CT47A5 ERGIC1 PTCH1 PCDHGA9 TBC1D24 TBP DYRK1A POLR2C GABPB1 TXLNG C10orf105 DEFB130A TFF1 ACAT1 TMEM59L CEP41 CCNE1 AXL ZMAT5 SPANXB1 SP1 XRCC6 GPR31 BSDC1 TCF12 UFSP2 TMEM239 POLG2 FOXD4L1 KCTD15 U2SURP CDCP2 C17orf75 PRRX1 GFPT2 DHCR7 XAGE1B FREM1 IRGQ SLC25A14 SS18L1 FRAT2 PPP2R5A PRKAR1B BEND7 CDH1 KCNG4 RPS23 JAK2 UBP1 PIK3CA DEGS1 PNMA6A NF2 HLA-B GPSM2 NOTCH4 H3C13 HLA-A LUC7L3 RPN2 TMEM232 ZSWIM8 OR10G8 PPIE TMSB4Y GTSF1 TPSD1 NICN1 CTDSPL2 MAP3K6 MIX23 GPN3 CSAG2 DMRT3 DEFB105A HLA-DQA1 TBX3 WNT8B SAV1 DMAP1 PSMF1 TWIST2 BCOR DYNLT2 CFHR3 TCHP TFDP2 MAPK13 ZBED11 VDAC1 ZFP36L2 RAB3D SHTN1 SNCG FAM216A FGFR2 SUZ12 TOPORS PYCARD LPGAT1 TMEM196 ZNF428 NOVA1 SUMO3 NEIL2 DEFB115 LCE3D MTFR2 MYC HNRNPAB MRPL41 MARCHF7 OPRL1 ERVH48-1 LTC4S HSD3B1 BRCA1 BRAF TEX29 OR9G1 ARID4B NOXO1 TSEN54 CT47A3 PIERCE1 TMEM161B RRAD IFNA5 PHLDB3 HYCC1 YTHDF3 TP73 CCDC137 DDX3Y CCR4 SYCE3 MT1A OARD1 RAD21 FBXO22 GNA11 GMFB UQCR11 SRM TK2 MTARC2 EME2 OR6C65 CSNK2B COX7A2L FAAP100 MBD3L4 LUZP1 ZDHHC15 OR11H1 FGF3 TBL1XR1 TSPY10 PRKCI PILRA NT5DC1 GSX2 GINM1 CSTPP1 NUDT10 DCDC2C SEC22A GPHN TMEM254 CDC23 SCGB3A1 LTB4R2 AMPD2 ZDHHC12 FAM133A FXYD5 MSRA ETV4 PRKACG TARS1 RPL36A YIPF2 TREM2 CATSPERD DNAJB14 ZNF486 PPCS CGB1 DAPL1 SMARCD1 SETD2 SPATA46 RIOK3 MT-ND2 OR2J1 MRPL18 AKT1 SPCS3 RPS12 CDK5R2 LSM3 PLEKHF2 NCF1 STK11 HAUS3 EIF1AX PLEK2 GLRX3 COX4I2 UPF3A EMC3 HIGD2A TUBD1 AZIN1 BCL6 H2AC25 ANKRD62 ZMYM5 TROAP RAF1 HOXC13 OTX2 BBIP1 TCEA3 C19orf12 BZW1 APC PLGLB1 OR7A10 AGFG1 BRK1 ZRSR2 SNX4 SCT MLLT10 SMIM24 STH SPMIP7 CDKN2A USP7 KRAS LBX1 SLC47A1 SNAP29 GJE1 MAPK8 THBD FBXO7 NAPG ST3GAL1 PDF YPEL5 MSH6 AKAP10 AJUBA ZNF697 CPPED1 PIP GOLPH3 RAC1 CCDC112 CREB1 FLVCR1 SCARA3 TREML2 TSGA10 BOLA3 GRM6 ST7L SLC12A7 NPIPA9 TMIGD2 PGA5 MED6 RD3L PIK3R3 ZFP2 CCDC82 HPCAL4 RNF32 FDXACB1 TUBA1C TMCO1 PAQR7 MTMR2 KRTAP5-1 FAM90A26 CYSTM1 HNRNPA2B1 HMGB1 EPYC FUT1 TSPAN19 CTSK RUBCNL YLPM1 LYPLA1 CST1 PTAFR MSX2 ZNF691 EEF1AKMT2 RPL37A BPIFA1 PAN3 TSPAN13 CBX6 HAND2 FUBP1 DHX16 RNF19A KEAP1 EDIL3 SOX1 USP8 USP45 USP9X NXPE1 ABHD17A ECI1 CDKN1B UMAD1 RBM24 SLC26A6 PHF20L1 CGB5 PTPN1 SLC1A7 CDC34 TNNI3 AP2S1 CDK10 PDS5B LPAR6 ASXL1 KCMF1 OFD1 KCNK16 NCK2 DAXX HTD2 MYO18A NUP43 ASPSCR1 ZNF292 SLC9A3 ZNF215 KRI1 SH2D1A PPP2R3B ZNF92 PTPRCAP USP43 CT47A10 FBXO8 TPRG1L CELA2A SPATA20 FBXW7 GNGT2 ZNF705B TLDC2 CNOT8 MSRB1 LENEP SPNS3 CAMK1 CCR8 CALML4 RPS26 ALG9 SNX8 SPATA31F3 FIBIN PURB PEBP1 ETV6 CLEC2A ZNF418 FUS CLDN8 CCL19 MGA MARVELD1 CAPZA2 RUNX2 CAPNS1 ANP32E TMEM151B IKZF1 SAPCD2 AIMP1 RPF2 MTCH1 SLC18A3 CT47A8 HMGB3 LAPTM5 ZNF844 R3HDM4 PDS5A ZNF276 RPS9 PIH1D1 KRT15 NLRP2 ZBTB18 GEN1 FOXE1 TP53TG3B SSTR5 NPEPPS ARID1B RCCD1 PRR20B CDKN3 ANKRD31 TAS2R40 HOMER1 ARGLU1 TSHR CRISPLD2 NPDC1 IBA57 CCNB1IP1 MVB12A RSPO4 RCN1 CLDN7 TUBB CHEK2 TMEM184C TAX1BP3 CAPN7 LHFPL6 PPP2R1A GMPR2 HOXC6 CCN6 SOWAHB G3BP2 WDR5 PHACTR2 PYDC2 CHRM4 NR2C2AP CEP135 UBE2C HMBS SP3 DGUOK CDY2B CENPO NLRC4 TRIM23 SSX5 IL21R CTAGE9 BRMS1L MCM7 RPL37 RPL22 HOXA11 SMC5 CDC25A UTY FOXI1 KLHDC8A BPI PBX1 CAPZA1 TOMM20L PPP1R2C AFP ZBTB16 TXLNA CNIH1 TMSB15A RGS11 ZNF136 MAPK1 CHCHD7 OR2W3 NBPF12 STAT5B CCDC190 SDS NXN SSX7 NDUFA2 CD79B MS4A18 TAC4 CFAP68 GPR135 RILPL2 C5orf52 LRPAP1 KCNN2 BARHL2 TPPP GOLGA8R SMARCB1 CCNG2 UCK2 SLC52A3 CEP44 PSMD8 FERRY3 PRB3 TSTD1 SMIM23 SKP2 ETV1 RTN4RL1 DEFB103A RNF170 PSMB9 ENTPD2 ARID5A ZNF517 CFL2 TTC9C ANGPTL3 DNMT3A OR4C3 CLEC3B LVRN DPM2 FOLR1 NQO1 ZKSCAN4 RIMBP3C CD177 PCGF5 RARA SRSF11 UBB SOX21 BRCA2 TNNT1 SENP6 COMMD3 PSORS1C2 DHRS4L2 MAX CNBP RAD50 SRY PRR13 APOBEC3H EFCAB10 LAT SKA2 EXOG GOLGA6C GJA8 GSDMB SPECC1 ATP6V1C2 DEXI MSN STPG3 FGF17 OR4F16 MBOAT4 FAM181B H4C7 CDC50A HGH1 COX7C PINX1 MED17 EDDM3B SLC5A2 PTGES3L PGM3 CCNH C1orf159 CXCL16 PRCD CHMP4B RAB22A NDUFB10 CEP83 PBRM1 SPACA5 OST4 CTNND1 PKD2 MTG2 CNTN6 TGFBR1 FEM1A ZNF181 SRSF2 PIGL ROGDI HOXC11 EXT1 KPNB1 PRMT1 STX7 TIA1 MIER3 OR2T4 YKT6 B3GALT1 SELENOF NKX3-1 KMT2C C5AR2 IL6R LIPN THEMIS2 MICU2 TMEM204 RET TAS2R42 GOLGA8O EPCAM DDT CACNB1 MPL FBXO28 SAG RGPD6 NUDT8 MZB1 ZDHHC3 IRF4 E2F5 EGR1 AMY1A E4F1 RPS4X PSIP1 VWC2L XAGE2 MPZL2 CFHR2 NRTN PNRC2 RPL10 SAMSN1 H2AB1 DALRD3 CEP95 FOXA1 BDKRB1 LRRC20 ZNF503 ISY1 RABL6 MANEA SPRR4 SFXN3 VMA21 MMP13 LRRC8A AEBP2 SPACA5B C20orf202 CRP FOXD4 TMEM266 ABCG8 TNFSF11 ZDHHC21 ZNF629 APOBEC3C DNAJC27 SAPCD1 DDO SLC7A10 TRAF7 MYO15B RBPJ DEFB103B LACTB2 KCNAB3 H3C2 MMP23B NEUROD2 CBY3 ARHGAP35 PLK2 CFP OR1C1 KRTAP5-7 ACTR3B PRKRA GPALPP1 ZDHHC23 TACR1 EGFL7 TMEM238 LMX1B IFT57 TCL1B SRSF12 WDR20 KMO DUSP16 NTNG2 RNFT2 PSMB10 SELENOV TNFAIP8 DUSP21 NXPH4 ING1 HNRNPR METTL14 H4C8 RBM25 SDR42E2 PBOV1 CYP27B1 SMARCD2 POP5 IRS2 EGFR CYB561D2 IGSF21 STYX TSPAN18 RNF111 PIN1 PCDHA11 NPRL2 ANKRD36C ZNF491 RBAK PTPN2 LHFPL5 IPMK FANCC ZNF730 TRIM37 MYD88 MYMK RAB43 RPLP1 ESR1 LYRM2 ASCL1 SHISAL2B CXXC4 CT47A4 VIPR1 NACC2 RSPH14 MRFAP1L1 SPTY2D1 OLIG1 KRTAP5-4 MORN2 HS3ST3A1 WDR45 PCDHGA3 ANKS3 CYSRT1 APEX1 SLC45A4 NIF3L1 TTC9B NSUN6 IL12B TCEAL7 UPF3B ZFHX3 GPR157 UBE2QL1 DICER1 BTN3A1 IST1 PRAMEF2 CCDC160 RPS6KL1 IWS1 CBFB SLC35B2 TLX1 DLX4 RBBP5 ZCCHC10 CMC4 RIOK2 OR1G1 CDK12 CDKN2C GSTA4 TIMM10 TSPYL4 AMER1 RHOB CCDC159 MYOG RPS4Y1 CYP27A1 TMEM217 ENPP4 CIAO3 MRPS6 KRCC1 DEFB106A LYRM4 DLX1 C1QC MED12 AP1M1 SLX1B ABRAXAS2 KCNK1 C19orf84 FAM156B SSBP1 ZBTB26 IFT52 FBP1 SF3B1 HOXB5 BDKRB2 MDM2 GPS2 PCDHGB1 GMNN PRIM1 CASP10 VKORC1 KCTD3 STC2 COX19 TRIM48 VCY1B MDM4 PIP5K1A AKAP5 CEP43 CCL11 B9D1 SDHB CALCOCO2 TRIM31 KLF8 FBXO47 PHF10 CCDC66 CELA2B KRTAP1-1 ACAP2 GLMN DYNLT5 KANSL1 SNUPN CDKN2AIP SUPT16H FGFBP2 DAGLB CDCA7L AGBL3 ZNF711 KLRB1 SENP1 ERLEC1 ELOVL6 BARD1 RBM46 PLGLB2 GP5 NKAIN3 PPP1R21 TMEM130 YAP1 BRD7 MOSPD3 POLB SOX2 PLBD2 MAD2L1 ATP5F1D CIMIP1 SERPINA5 ADIG GNPTAB S1PR3 PACSIN2 C3orf49 FAM89A TBXA2R CASD1 GYPB SUB1 C10orf67 CABP2 MYL4 TRDN CCND3 ATM RARS1 COX17 STAG2 GOLGA5 DNAJC11 ASF1B GTF2E1 H2AC19 RBBP7 CFAP73 TIPRL CYRIB GSC2 SMUG1 PHKG2 DEFB105B DERL2 CLSPN SLC2A8 ACTL6A FAM78A PIAS2 TERF2IP RNASE11 MLLT3 NRAS PRR5-ARHGAP8 SERF2 LCLAT1 RNF8 SKOR2 MAP2K1 CBLN4 SCRN3 KRTAP20-1 STRC ERP29 PIGH DTNBP1 PURA DEFA3 SUCNR1 PELO KLF2 PEX13 IKBKB PRPF38B UBL5 ACOT1 HSPA1A NDUFC1 CHEK1 OLFML1 SCART1 CKS1B SCAMP2 BIRC3 GPR152 MYCN GPR42 ENTREP2 PHLDA2 F3 H2AC20 LRRC52 MRPL13 TUBB2B CYLD PNISR TNFRSF11B CLEC2B DIPK1B SLC6A20 ZSCAN31 CALHM6 ANP32B HAUS2 HAPLN4 H3-3A SLC41A2 CES5A RAD51 FGFBP3 SYNGR1 PRR5 SLC25A20 PPIAL4D GRAPL DKKL1 PLEKHG5 KCNK12 GTF2H2C ORM1 CASP1 RASD1 RBMY1F AHCTF1 CDK2 KAZN RPL39 GOLGA7 B4GALT4 CDK8 BTNL3 ARL17B NFE2L1 CLCN7 PIK3R1 PIP5K1B GALR3 NLRP4 FUCA1 PRY2 MT-ND4L SFTPA1 ST3GAL4 ZNF32 CHMP2B RBMY1J PRR15 TWIST1 FAM227B SAMD5 SLC35F1 PPP4R1 TAF1 H2AC21 PLAAT2 ZNF331 TBR1 LRRTM2 LCN9 KRTAP9-6 SETD9 UBC OR1L6 SUFU PPP6C ZNG1E OR10H1 EGR4 COX6C LDHAL6A CLDN2 ZNRF3 KRABD1 CENPK CIBAR2 PRAMEF9 DEFB125 GSDME PUS3 CITED2 ZNF20 MCM10 CDKN1A IDH1 SDF2L1 SCAF4 OGT GPHRA MRPS10 KLF4 ZDHHC19 ATP6V1G2 PRR23E MSTO1 MPST CMTM1 SPANXA2 TMEM74B TTL SULT1A4 SOX9 RGR GRHL1 NMNAT3 NPIPB13 PRR4 RNF20 SRSF6 HDX HPCAL1 PCDHGA12 SDC1 C18orf32 AMIGO1 AURKA CDC7 PSEN2 GAS6 KPNA5 CDY2A PCDHA9 CHUK KLHL7 CNOT11 CLDN34 SDHAF1 KLF6 SLC34A2 RGCC TP53 RGS8 H3-7 SNAP23 PABPC1L2A PRF1 RNF213 NMU DLK2 SCAMP3 GPR26 SPIC PMPCB CHST12 VOPP1 PSPC1 SOX18 MTF2 RRAS LAIR2 SPRED1 CCDC116 RUNX1 USP17L13 ROPN1B FBXO11 SEC61G PRAMEF8 ZNF511 KRTAP1-5 GSTO2 CPN2 CHIC2 SRARP PPP1R42 ATR RAP2A SELENOK ZDHHC16 TXNL1 TRIM63 STX2 KLHL5 RBM45 JOSD1 SMO ABRACL ACTA1 LSM4 NOTCH2 GOLGA8B KRT85 ZNF441 UQCR10 OR8B12 NT5C2 GNPNAT1 GARIN5A BOLA2B SEPTIN5 BBS4 GAA RPL13 ACRBP MMP14 IGF1 TRPV4 MBOAT1 GNE CAPZA3 TRIM50 RAB14 JKAMP KRTAP12-3 VWA1 KRTAP3-3 LYSMD2 DDX4 MEIOB PIP5K1C KRTAP20-4 PPID PTGER1 PFDN4 ZNF14 SUSD5 CNR1 RBM11 CCDC177 PALS1 RCVRN TAF5L KIT ZNF135 PHF6 AGTRAP SPAG11B TSPYL1 HOXD10 PSMD4 KLK15 BEX2 CYP39A1 MFAP3L TEX28 NBN WNT6 ARMCX3 H2AC12 KLF1 TMTC3 HOMER2 SLC20A2 TGFBR2 C11orf86 FBRS TRIB2 IDH2 RBIS ARMC10 CLDN9 PTPN11 RBM7 IL1A KIAA0040 ANKRD28 PLEKHG7 SEC14L4 STX10 RAB6B PLEKHS1 SLC41A1 RBM10 PRSS23 OR10H2 PDZD11 CST8 IL1RAPL1 COX7B COX7B2 TGIF2LX NAA35 NOTCH1 ZSWIM7 EIF2AK1 IDH3B RNF223 PRKAR1A UBE2W EIF3M C1orf174 PPM1D SMN2 SLC25A6 KANSL2 CCNJL ARHGAP1 SPMIP3 CENPM LYSMD4 CFAP36 KRT222 OR9A4 AREG MPI FIP1L1 CFAP300 PSMA1 LDHA MS4A13 MBD3 ARSA ZBED8L KDM5C PRSS8 BPIFA2 TCEAL4 SMAD4 TPRA1 OR11G2 IQCF3 METAP1 KCNN4 CIITA LYPD5 GLTP TAS2R1 CTH IFT74 TMEM79 VIPAS39 PLCG1 U2AF2 OR10G7 TSPAN14 SSR2 DNHD1 ITPRIP SPOP IRF3 SLC22A11 CST9L TSPY3 KRTAP9-7 ASMTL CSNK2A1 UBE2G1 ZNF23 MED21 DEMA1 LIPM WT1 ACRV1 SLC39A3 CCT7 SLITRK2 MVB12B NFE2L2 XAGE1A BRIP1 GARIN1A LHFPL3 ALPL FGD4 PSAPL1 ARL17A SLC35E3 KCNK3 MSL2 RFC5 NAA50 METTL25 WDR83 CTBS ERI2 CCDC85C MESP2 MPV17L EIF2S1 FOXL2 LRRD1 HUS1B FAH DDX17 CABP1 HRAS PHLDA1 RGS16 DCUN1D1 B2M PSPN TIMMDC1 MAPK9 KDM6A METTL8 STMN1 ZNF813 C2orf69 C3orf80 OR2A42 CD9 SGPP1 RSPO1 GMPR GOLGA6D SNX24 SERPINE3 PKN2 CACUL1 TJAP1 FRG2C REL ATPAF1 MT4 GPHA2 RAB9A H2BC15 CTSG STARD4 CYB5R3 BAX OR2T34 SPDYA FKTN ACBD7 GJA3 HIGD1C DSTN ACKR1 TEX9 NUP35 DEFB4A NOCT FNTB N4BP2L2 MBD3L3 OR2A5 RPL35A DPPA5 PDLIM4 DEFA1B ENHO PJVK MGAM P2RX4 UBE3D HOXB2 OR3A3 UPK3BL1 BIN1 HS6ST1 ACVR2A CTAG1B CMTR2 ARMS2 GM2A SASS6 SDHD H2BC11 MRPS22 ZNRF4 SLC2A1 FAM222B ABHD5 ATIC OR1F1 ARL10 INIP OAZ2 LTB4R MORC4 C12orf75 EZH2 VHL ZNF224 LRRC25 MAP9 RASA1 AHSP KCNQ1 PAFAH1B2 RECQL4 CACNG2 SLC39A13 ZNF71 MCPH1 RBMY1B RPS29 MLH1 CTNNB1 ZNF793 OR6M1 ATF6 NOL3 FEM1C ATF7IP SHPK U2AF1 COPG2 IGFBP6 EIF5A2 ZNF558 SMIM2 C14orf119 TMEM37 TBX19 LST1 GRK1 MPV17 OR3A2 SLC35F6 MZT1 H2BC12 HOXD1 NONO AWAT2 C6orf58 PREPL MRGPRX1 H2AC8 GNPTG SIN3A LTA CUL3 BIN2 RAD54B SULT1A3 COA4 FBXO16 RNF6 LHFPL4 SMIM7 BCLAF1 OR4F3 SAMD14 KDM5A CLDN5 TRAFD1 PRTFDC1 NMUR2 FBXL14 AGAP6 TCF7L2 CZIB CAB39 CREBBP TSSK6 OSTC OR4X2 RRAGB PRKAR2B H3-4 MRPS31 EHD3 DNAJC5 SFXN4 CXXC1 MTIF3 SLC16A3 OAF KCNC1 ZNF706 ARID1A YES1 PRSS48 PMS1 NPTX2 RBM4 RDH11 LCE2D RALA FLT3 SDIM1 ASAH1 ERICH5 DEFB112 PTGS1 ATRX PARN PPTC7 LSM6 ZNF750 TMEM101 TMEM150C MCU CNIH3 PPP1R3D MAP2K4 IK BBS1 OR2A12 LCOR FAM180B SLC45A1 LMAN1 FH MIDEAS MSH2 DNAJB1 RSRC1 IL36B HEXB KLHL23 VMA12 RASA4B IL2RA ACP5 TP53AIP1 STN1 ATG14 LIMS3 VPS53 DIS3 OTP NRIP2 XRN1 SMS FKBP3 C10orf71 MCM6 USP14 RPS17 ATF5 FZD2 GNG8 CASP12 TAF1A S100B RAB5B FOXD4L3 PIK3C2G AP1B1 WAC NFYC RHEB POFUT4 GALNTL5 GNAQ DEFB4B CCNQ SMARCA4 GDF1 ACYP2 PLET1 FAM25G ERBB3 CPSF6 BANF2 SHQ1 MRPL58 SERF1B FAM174B CEACAM21 ZFAND1 GPD1L IGFBP3 CDY1B TMEM144 FAT1 CTNNBIP1 CHADL GPRC5A MICU3 YPEL2 SPANXA1 ANXA2R MAN1A2 ATG12 CLEC7A HSD17B7 ERLN PLA2G2A PNCK AQP7 ACVR1B ATP6V1G3 LEFTY2 CST2 PGC TRADD ATOX1 ATP6V0D1 TEF GNAS BMPR2 RAPSN NXF1 STAT2 CSTL1 ANKUB1 PSMB8 ARPC5L PLEKHA3 OPN1MW2 DRAM2 MMADHC OTX1 DEFB124 APOO TXNRD3 ZFY NDUFS1 CHD1L RIT1 CCAR1 MT-CO2 KRTAP10-12 DENND4C JAK1 TMEM150B SLCO4A1 H4C13 NF1 CD58 GPR108 GRPR RASSF8 ZNF534 FUNDC1 TNFRSF14 CCDC6 COQ2 SLX1A HGF C1orf162 LUC7L2 HOXA4 GSTZ1 SCGB2A2 RFT1 G2E3 RSPO3 EFNA5 EIPR1 H3C15 MTNR1A NFIX TP53TG3C RNLS ARMCX4 GATA2 GTSF1L GRK4 LEPROTL1 KGD4 ZBED5 PPCDC MATR3 FAM219B RAD9B S100A7A TRIM22 CHRDL1 TIMP3 NGFR H2BC13 PTEN TDRP C3orf38 GJB4 KTN1 TOMM5 ABHD18 KCNIP2 OR4D1 RNASEK RAET1E RCOR2 ZNF587B H2BC9 DDX3X NAPB KBTBD11 TTC33 GP1BA LRRFIP2 SFTA2 POT1 POLR2J2 CCL25 KRTAP2-4 LCN1 TM4SF5 ARL15 AIF1 ZNF354B RHOA SLC46A2 H3C14 BCL2L10 RPAP3 PIMREG SMAD2 ERCC2 ANGPTL2 CFI MRPL53 SKA1 MYL12B IRF1 ABHD11 RNF43 PRSS38 TAF12 TMSB10 TTC34 ERBB2 KCNJ11 CASP8 HSPA2 ERVFC1 C15orf62 PIR ADAM10 CCDC14 UQCC3 COLQ PAXBP1 CEP19 RAB27B PMAIP1 EEF1D DDIT4L ECD MCMDC2 H2BC3 ENO1 STAM2 SPMAP2L PDCD10 FBXO44 KRT82 MAPK1IP1L PBX2 ZDHHC6 HAMP GIGYF2 EHD4 RER1 VAMP8 ROMO1 UGT2B17 TAF13 MRPL51 UPK1A TFG L3MBTL1 AXIN1 SPDYE4 UPK3B ALK COMMD8 BTG1 NCOR1 RFC1 H2AC18 PRKAG1 SARNP KCNE4 PPP3CB ZNF319 TRMT5 DEFB118 DBX1 SLC25A43
